Paper: PMC4654537
Source: Rummagene, which extracts columns of genes from supplementary tables. Genes are given as human symbols even where the study used another organism, and not in the table's order.

Column: pone.0142924.s005.docx-0-Symbol
Caption: of genes with the highest fold change in the intersection analysis is shown in **S4 Table**  List of top 20 genes up- and down-regulated by FGF23 in ChIP-Seq and microarray datasets.(DOCX)  Click here for additional data file
Genes (30): SRSF5, NUDT12, COBLL1, EGR1, RNF186, NUDT4, SMS, NPM1, HBEGF, PPP1CB, ATF3, UAP1, HSPA1A, HEXB, RALA, DLL3, HMOX1, PARVB, CDKN1A, AACS, ARL6, UBE2Q2, TM9SF3, LONP2, CYP24A1, NUDT19, PRC1, FOS, NKG7, PAICS

Column: pone.0142924.s004.docx-0-Symbol
Caption: of genes with the highest fold change in the microarray analysis is provided in **S3 Table**  List of top 20 genes up- and down-regulated by FGF23 by microarray analysis.(DOCX)  Click here for additional data file
Genes (21): RNF186, CYP24A1, HBEGF, PLK3, FOS, MFSD2A, ASPNAT, OLFM4, LCN10, KIF20B, EGR1, RCAN1, TMED2, CFD, HEXB, ZFP36, HMOX1, CXCL1, UCP1, PPP1CB, CIDEA

Column: pone.0142924.s002.docx-0-Transcription_Factor
Caption: factor motifs that were identified in the vicinity of egr-1 binding are shown in **S1 Table**  Top10 transcription factor motifs identified in the ChIP-seq dataset using MEME suite.(DOCX)  Click here for additional data file
Genes (8): USF1, NFYB, EGR2, FLI1, NRF1, STAT1, YY1, EGR1
